Paper: PMC10940751
Source: Rummagene, which extracts columns of genes from supplementary tables. Genes are given as human symbols even where the study used another organism, and not in the table's order.

Column: jmb-34-2-249-supple.pdf-0-Unnamed_1
Genes (5): AR, CES2, NR3C1, TNF, TOP2A
